Source: Rummagene, which extracts columns of genes from supplementary tables. Genes are given as human symbols even where the study used another organism, and not in the table's order.

Genes (5): JUN, EGR1, OASL, TIMP3, OAS1
Column: 12944_2019_1023_MOESM2_ESM.doc-0-Gene
Caption: the original RNA sample as described previously. Next, the cDNA products were subjected to **2**  Table S2. Primer sequences of the DEGs investigated in RT-qPCR analysis (DOC 32 kb)

Genes (15): MMP1, DCN, SDC4, OASL, PDGFB, TGFB2, TIMP3, EDN1, OAS1, OAS3, HLA-DRA, THBS1, JUN, EGR1, SERPINE1
Column: 12944_2019_Article_1023.nxml--Gene_ID
Caption: selected to construct a PPI network. The PPI network consisted of 565 nodes and 40**1**  Detail information of 15 hub genes between control diet and high olive diet selected by degree centralityJUNDCNTHBS1HLA-DRATIMP3TGFB2EDN1PDGFBOAS3OASLOAS1SDC4SERPINE1MMP1EGR1

Paper: PMC6440132
